Gene lists read by software from the paper's tables and supplementary files (Rummagene). Names were converted to human gene symbols, whatever the organism studied; row order is not kept.

Genes (73): A2M ACTB ACTBL2 ADA2 ADGRL3 APCS APOA2 APOB APOC1 APOC3 APP BCAN C4BPA C5 CA2 CACHD1 CAMK2A CD27 CD48 CHAD CNTNAP2 CNTNAP4 CPN2 CPQ CRP CUTA DNASE2 DPP7 EFNA5 ENO2 ENPP2 FCRL5 FGA FGG FUCA1 GNS HEXB ICAM1 IGFBP7 ITGB2 ITIH1 ITIH2 ITIH4 LCP1 LINGO1 LRRC4B MFGE8 NCSTN NPTXR NRXN3 OMG PFN1 PLOD3 PLS1 PON1 PPIB RAC3 RTN4R RTN4RL1 RTN4RL2 SAA4 SEMA6A SEMA7A SERPINA3 SERPINI1 SIAE SIRPB1 SLC5A5 SPOCK1 THY1 TNR TPP1 VCAM1
Column: ADVS-11-2307744-s006.xlsx-Table_S3-Unnamed_1

Paper: PMC11040343
